Paper: PMC10866642
Gene lists read by software from the paper's tables and supplementary files (Rummagene). Names were converted to human gene symbols, whatever the organism studied; row order is not kept.

Column: jci-134-165281-s235.xlsx-Fig_4E-Unnamed_3; jci-134-165281-s235.xlsx-Fig_S1-Unnamed_3
Genes (10): IL13, IL22, IL10, IL17A, IL15, IL17F, IL9, IL6, IL4, IL2
